Paper: PMC4469798
Gene lists read by software from the paper's tables and supplementary files (Rummagene). Names were converted to human gene symbols, whatever the organism studied; row order is not kept.

Column: supp_dyv077_dyv077BMI-GWAS-Supplementary-Clean.docx-16-Unnamed_1
Caption: Supplementary Data
Genes (31): FANCL, BDNF, MC4R, ZNF608, TOMM40, MTCH2, ETV5, NRXN3, TFAP2B, MAP2K5, MTIF3, SH2B1, GPRC5B, CADM2, KCTD15, DNAJC27, NEGR1, SLC39A8, QPCTL, FAIM2, TMEM160, LRP1B, TMEM18, MAF, NUDT3, FTO, PTBP2, SEC16B, LINGO2, GNPDA2, RPL27A
